Gene lists read by software from the paper's tables and supplementary files (Rummagene). Names were converted to human gene symbols, whatever the organism studied; row order is not kept.

Genes (15): F11, F2, F5, F7, F8, F9, FGA, FGB, FGG, GGCX, PROC, PROS1, SERPINC1, VKORC1, VWF
Column: 11239_2017_Article_1543.nxml--Approved_symbol
Caption: DNA of a thrombosis patient was isolated from EDTA-blood using EZ**1**  A panel of 15 loci involved in haemostasis that were sequenced by next generation sequencing in DNA from a patient with deep venous thrombosisPROCPROS1SERPINC1VWFF2F5F7F8F9F11FGAFGBFGGVKORC1GGCX

Paper: PMC5658450
